Paper: PMC12075841
Gene lists read by software from the paper's tables and supplementary files (Rummagene). Names were converted to human gene symbols, whatever the organism studied; row order is not kept.

Column: 41420_2025_2405_MOESM10_ESM.xlsx-Sheet1-Supplementary_Table_1_Primers_used_for_real-time_PCR
Genes (20): BST2 CENPF ESPL1 IFI6 IFIT1 IRF7 ISG15 KIF3B KNL1 MX1 NUF2 NUSAP1 OAS1 RSAD2 SGO1 SKA2 SP100 SPC25 STAT1 STIL
